Gene lists read by software from the paper's tables and supplementary files (Rummagene). Names were converted to human gene symbols, whatever the organism studied; row order is not kept.

Genes (14): ANXA4, CAPG, CHMP4B, EEF1G, GSTO1, GSTP1, HCLS1, LDHB, TALDO1, TPM1, TSPY1, TUBB6, UCHL1, VIM
Column: onc2011645a.nxml--Gene_name
Caption: with immortalization of BMhTERT-2 and repression of p16INK4a, 10 were successfully identified by MALDI-MS (**Table 2**)  Identification of proteins of interest by MALDI-MSUCHL1TUBB6VIMTALDO1GSTO1EEF1GHCLS1CAPGTSPY1LDHBCHMP4BTPM1ANXA4GSTP1MRLC2

Paper: PMC3500701
